Paper: PMC6428685 (part 2 of 6)
Source: Rummagene, which extracts columns of genes from supplementary tables. Genes are given as human symbols even where the study used another organism, and not in the table's order.

Column: NIHMS1003476-supplement-Data_S2.xlsx-imPC_vs_MB-GENE_NAME_1
Caption: RGS5, MCAM, and CD248 with no or minimal upregulation of SMC genes (Figure 3E; **Data S2**)
Genes (2070): ACTR2, FIG4, TCEA3, WARS1, SLC10A3, LRRN3, COL9A1, GCNT1, EML2, RADIL, SOAT1, CAMLG, LRR1, NME6, KATNAL1, NETO1, ITGA9, RRAS, IL6, PRDX6, CDKN2A, MOGS, CNTN4, TFE3, CLDN11, LRRC4, RTKN2, PARVA, ZPR1, SP5, TMEM43, UBE3C, SSTR1, KIF1C, DTX3, PDGFA, SLC14A1, F11R, MAGT1, SLC24A2, CCDC71L, COPB2, EPHA3, STARD8, GABRB2, MPG, TP53INP2, MYO3A, RET, PFKP, CYYR1, PLSCR5, PDP1, NRG3, COL9A2, SAE1, CD59, PHTF2, LMAN1, CAPN2, CDH6, PHKB, G6PD, SLC7A2, ADK, FBXO31, TYRP1, LYPD6B, BRI3BP, KLHL21, KYNU, TAP2, B3GAT2, CACNA1H, SEMA6D, IRX3, CAVIN2, NACC2, FOSL1, CDC42EP3, PLK3, NFE2L2, NAPEPLD, MED12L, MDM2, EIF2S1, TEP1, GRIA4, APOL6, ID4, CNTFR, DNAAF19, IFNGR2, DSTYK, UBE2Q2, PARD3B, EBF2, WDR47, ETHE1, SLC2A10, ENTPD6, PAQR5, SNED1, TMEM229A, CIB1, CCSER2, UNC5D, PALLD, NCCRP1, ERGIC2, IGSF3, STX12, ADAMTS9, MOB3C, GABRB3, KIF3C, DNAJC21, CXCL8, PHC3, DHRS7, SALL3, EXOSC1, PEX6, CDKN1A, LRRFIP1, LRAT, SYNGR2, SLMAP, PPP2R5A, CAV1, TOM1L2, ZDHHC16, CD47, TMEM167B, PDGFRL, HEG1, ADA2, RAI2, SLC35F5, BCAP29, SFXN1, PPA1, KCTD10, TMEM187, FHL1, PAPSS2, IL1RAP, COMT, PRAG1, ARHGAP22, ADAMTS10, RPN1, SYT2, RILPL2, EMC9, SLC35D1, CCN4, GALNS, DENND2A, CCDC68, USO1, GSN, EMP1, PARVB, ANXA4, CRIM1, CTSZ, PDZD4, PLCB1, BCL2L1, HUNK, VASN, MRPL58, DNAJC15, TRIB3, OLR1, GOLT1B, ATP1A2, SYT13, ESRRG, ZBTB7A, PABPC5, FNDC3B, PURG, FAM174B, NR1H2, MAP7D3, SLC20A1, NME3, LDLRAD4, BHMT, RIN3, LNPEP, GALE, CCDC85A, DKK3, TM2D1, SPATA18, DAAM2, SELENOM, STON2, RFC3, L1TD1, VAV3, ATP1B2, PCDHB10, LEPR, PDXK, PPM1B, NXPE3, PTCHD1, MGAT5, SHC4, CEP104, CPA4, EHD1, COTL1, SERINC3, SRSF9, SLC35F6, SP140L, SRPX, VEGFC, PLD1, UACA, HEATR5A, RALYL, RAB3GAP1, FBXO9, DPYSL4, RIPOR2, GBA1, SHISA5, TRIM71, RAPGEF4, NUP62CL, SORCS1, SCN9A, SREBF1, CXCL6, FGD5, COL4A2, S100A10, SERPINB9, TBR1, FADS1, SOX9, TEX2, SLITRK5, SPTY2D1, SYDE2, BEX2, ITPRID2, CHPF2, EDA2R, LAMP2, PLAC8, SLC27A6, LINGO1, CAP2, GPR19, CDH7, RFTN2, CCDC6, DSC3, ST8SIA2, MLC1, EPHX2, TRIM38, ABCC4, BACE2, INHBB, RGS17, HS6ST1, ARHGEF18, AREG, ASPH, SGMS2, WDR1, KLHL5, SLC31A2, TYMP, EFR3B, GRIK2, NBPF3, RND3, TMED9, TCN2, ZNF300, ZNF564, FYCO1, HOXA7, SERPINB8, CXCL1, NT5E, QSOX1, ASS1, AR, GLIPR1, CHAC1, MCFD2, SPRYD7, NEXN, ELN, DCBLD2, ANKRD42, HS3ST3A1, VAT1L, ANXA11, TRIP11, PYROXD1, TGFB1, EDEM3, C1S, RAPGEF5, NDEL1, PCDH9, COL5A2, ARHGEF10, LIMA1, COPA, ELL2, AGA, JRKL, PI15, SSR1, SCCPDH, TNFRSF10B, ERLEC1, LRRN1, TRIM46, ATP13A2, GAPVD1, NCOA7, SLC43A2, ST3GAL4, TENM1, MNAT1, COQ10B, TTLL7, STAM2, SGIP1, MAP3K20, DLX1, ACSL3, SCRN3, PDIA4, TXNRD2, RAD51D, IGFBP6, GALNT13, TMTC2, EPHB1, SUV39H2, PALM2AKAP2, NUMBL, MVP, NPNT, FHOD3, ITM2A, ANXA7, KPNA6, RAP1GDS1, PLPPR2, EFHD1, GPR155, TCF24, GREM1, BFAR, RFTN1, MLEC, CECR2, HACL1, COL11A2, MAMDC2, OGFRL1, TFB1M, ZAP70, USP31, ATP6V1D, CKAP4, ZDHHC11, ACTR3, SLC39A7, PTPRN2, UXS1, SYNE3, CCNDBP1, NMI, ASB1, MAP3K5, SHD, CALU, RHBDF1, SLC35A1, NALF1, GFPT1, ARSB, RIPK4, UGCG, PLBD1, FRZB, SCP2, PREX2, SLC46A3, TBX18, PTCHD4, NPY, TUBB6, PIK3R2, KIFBP, ERO1A, DIO2, TSPO, MICB, NRXN1, FKBP9, WDR86, FABP3, ADAM19, ZNF704, SPTLC2, OSBPL3, CBX2, MLPH, ABL2, BCAT2, PRKAG2, FRA10AC1, DSCAM, PDP2, RESF1, SEMA6A, SLC7A5, ATP8B1, POLR1F, ADGRD1, HSPA4L, SSC4D, SH3BGRL3, CLDN1, SCG2, DNAJB4, CPT1A, PHF21B, FSTL5, ANPEP, CHPF, ZFHX3, ITGB1, SLC9D1, DPYSL3, AIFM2, ELOVL1, CCPG1, TAFA2, LAMC3, CXCR4, SH3BP4, TNFRSF10D, TTC39B, TRAM2, BMAL2, ABHD5, ADCY2, GRAMD2B, GPX8, MARK1, GPC1, CD2AP, COG1, CCDC86, LARP6, EIF6, S100A16, LOXL2, DST, TNS3, TCP11L1, L1CAM, SGCB, EFEMP1, PTPRF, GTF2H5, NOMO1, PTPRD, ALCAM, GPHN, PCDHB15, TRPV2, GLIS3, SEMA3A, DYNC1H1, CD151, TRIM56, BNC2, FOSL2, IRX2, MOB3B, NTN1, CCND1, ATP10D, NTN4, DENND3, PHLDA3, TGFB1I1, ELOVL2, PLPP2, STBD1, COPS6, AFAP1, TMF1, IFIT1, GADD45B, KCNJ5, FAS, TMCO1, KDELR3, ATXN1, PGM3, CTTN, SNX33, SLCO3A1, NCOR2, TOMM7, ZNF185, IGDCC3, SLC7A14, TMEM200A, GPX3, CHURC1-FNTB, ADAMTS2, CYB561, PODN, GBE1, SLC29A4, ABITRAM, ACTN2, DCBLD1, EXT2, TEN1, BOC, ARID5B, IQCE, HMOX2, PLEKHO2, ICAM1, ATP7B, DLL4, CORO1C, CASP1, DHX29, MFSD1, ALDOC, NPDC1, GOLGA4, PITPNM2, PLCD3, PLXNB2, IGLON5, SLCO1A2, KDSR, DOK6, POFUT2, EPB41L4A, CNR1, COL23A1, MAP1A, ATP6V0E2, ZNF680, GMPPA, CDH8, SPRYD3, STAT1, MYB, PHB2, APOBEC3F, GALNT16, ST6GAL2, HDAC1, EIF5A2, RIN1, GDPD5, AP1S3, ZMAT3, SLC38A12, MICAL2, DISP1, SLITRK4, SMAD3, ZNFX1, TPST1, DGKK, CD248, SPINK5, COL6A6, CFL2, STARD13, GPR149, SDSL, KCTD15, S100A6, RNF14, SLC6A15, TSPYL5, SLC25A1, TMSB15A, AXL, RGL3, ZNF519, PPP1R3C, VLDLR, IL17RD, XYLT2, EPHA2, PLS3, SLC12A8, MRPL36, PCSK9, HSPB8, FLNB, PRRX1, SMURF2, LGALS3BP, PRR16, NCALD, PRXL2C, MBNL1, CAST, MAFK, PTS, ENPP2, GSTO1, LAMC1, CRABP2, LPL, SLIT1, CSF1, FEZ1, MSX1, CCDC102B, AIF1L, EDN1, CXCL5, SEC11C, SLC7A6OS, LSS, LRP1, MMAA, NEFM, TMEM220, IL32, VTI1A, MEGF6, SPCS2, KCNH2, SP100, RELCH, STEAP3, HFM1, DTX2, GDF15, NUDCD1, ALDH1L2, CEP68, MYL12B, SIGIRR, NDNF, TUSC1, TENM4, TOR1A, CD274, PYGB, RGL4, FOXC1, RASGRF2, DOCK10, NIBAN2, CDH12, ACTN4, MYOF, CD82, HMX1, ARHGAP18, ACSS2, STK10, NDST3, PCNX1, GALNT5, SLC35F2, AMN1, CACNA1G, ABLIM3, EFNA3, HSPA5, RAB37, SPR, SRPX2, ZFYVE21, THBS4, TWSG1, TRIM22, PTGS2, GALNT10, KLHL27, SYTL4, AUTS2, B3GAT3, IRAK2, RRAGA, ZMYND11, LTBP2, BOLA3, SDC4, BICC1, GALNT3, CNN2, FLNC, LIFR, NFE2L3, KBTBD3, PLIN3, LRRFIP2, AXIN2, BCAM, MCF2L, AK5, BOK, COLGALT1, ACOT11, VCAM1, TPM1, NRBP2, ACBD3, RHOC, DLX2, FZD6, POLR3G, NOMO2, STN1, BMP5, SORT1, ALDH3B1, TBC1D2, ARMC9, UHMK1, PRKCZ, MCF2L2, BCL6, CDC50A, ADGRF5, FOS, DPY19L2, DUSP10, DCUN1D5, BBS9, PAPPA, PAWR, DLK1, CAPN6, SHROOM2, SBK1, VWCE, SFXN3, ZDHHC7, RASSF2, TSPOAP1, ZHX3, TMEM151B, ZNF117, BMF, FABP9, SLC25A44, SDF4, MSX2, PRICKLE1, ADAMTS3, TIMELESS, PI4K2B, CDC73, ADAMTS15, TLN1, FREM1, PLEKHA2, LRP11, NLRP1, COG7, MXRA8, MINDY2, NCAPH, MTSS1, GAD1, TMEM74B, CLIP4, ELMO1, PDGFC, LRRC3, A1BG, ATAD5, NR2F1, WDR82, SEL1L, DAB2, CGNL1, KRT18, GRIK3, SRSF12, SQSTM1, CERCAM, NOCT, SYNJ1, ZIC3, MEX3B, DUSP3, MGAT2, PI4KB, CLIP1, RAB27B, FRRS1, MAP1LC3B, ANO4, GXYLT1, TXN, RALBP1, PCSK6, LMAN2, STXBP2, SERPINB7, F2RL1, ITGA2B, PDIA5, ZIC2, TUBA1C, KIAA0319L, RGS2, SLC9A7, TK2, ARRDC4, F3, BAG3, MYH15, TFPI2, EXOC2, PSMG4, FGF5, NAAA, NNMT, OSMR, UCHL1, HTR7, FGF9, MAOA, LTBP3, LACC1, SYS1, XYLT1, SOCS5, PELO, EDEM1, VASP, JAK2, EPS8L2, GCH1, NKX2-3, ZNF526, LPAR4, RUFY3, LAYN, KALRN, SNX6, CAND2, SLC16A3, IDH3A, SALL4, CREBL2, RHBDF2, DTX1, H2AC6, EMCN, TMEM65, RELN, GNPDA2, MGLL, CNTNAP1, SLC7A3, CHTF18, FBLN5, POLE, STC1, LAMA1, HCFC2, PCDH19, CAPN1, LGI2, WDR41, HERC5, PSMB8, EML1, SLC35B2, YPEL1, OXTR, ISM1, TXNDC15, TMEM158, EHD4, CTIF, PWP1, MBOAT7, DNMBP, FAT1, HM13, LMNA, MYO1E, PKM, BCS1L, GPC3, ITSN2, B4GALT7, AKR1C1, FRAS1, CYB5B, VCL, P2RX4, COPZ2, SLC35D2, ANXA5, LPP, DDIT4, GBP1, IKBIP, SNX10, KCNH7, GNAZ, GCNT2, TST, SEZ6L, ZNF256, RASGRP1, CACNG4, ABAT, TTC27, CD99L2, SNTB2, NT5DC3, SLC30A7, TMEM25, MMP16, ELF4, BCAR1, TBC1D8B, ANXA1, MATCAP1, TNFRSF21, TRO, SLC33A1, SMPD1, DALRD3, SELP, CDCA7, NRG1, CRYM, OPTN, SFRP2, FMOD, EMC1, EXOC3L2, GUCY1A1, CDR2L, FREM2, MRPL33, ADAMTS7, PGPEP1, CHSY3, GAREM2, ACER3, OLFML2A, APLNR, ASXL2, GRM3, AIG1, MLKL, TMEM255A, ERCC5, PRELID3A, BMP2, RNF135, TP53I3, CCN1, EPB41L3, PLXNC1, DBI, CADPS2, TMSB4X, CD55, IFI6, NDRG2, ZBTB7B, BAG2, ARHGAP23, ZNF423, PRRT4, CAP1, STYXL1, LAMB3, TMEM132C, C2CD2, RAB27A, KLF6, PERP, LXN, DGKA, FAM120A, NQO1, MARCHF4, KXD1, CRAT, SIK1, CHST12, LUZP2, BMP4, TOR1AIP2, ORMDL2, SHC3, ST6GALNAC3, CMPK1, CYP27C1, ZBTB4, CSMD3, STRA6, PDE5A, EPDR1, ERG, TRIM4, ITPRIPL2, RNF6, FAM107B, SLC9B2, NCS1, WFS1, UEVLD, INSIG1, ANKRD6, ECE1, NME2, CHGB, PRSS23, NECTIN3, GAS6, EVI5, SLC30A4, PIGB, PELI1, MTCL1, TM7SF3, COLEC12, TM7SF2, STING1, SWI5, GSTP1, PYGL, GALNT6, PAX8, KCNMA1, TOX, ABCC1, EIF2AK2, IFITM2, CPXM1, RRM2B, ZIK1, MMRN1, DPP4, MRPS12, MYL9, FADS6, BTN3A1, POFUT4, CFI, PMEPA1, HFE, PRR13, AKT3, C1GALT1C1, NCEH1, RNF175, ID2, BCL2L13, PHLDA2, AGRN, SYT9, CLIC1, ALDH1A1, STS, ADAMTS17, PTTG1IP, MGARP, GDE1, SLC35A2, NRCAM, BCAS4, ATAD3B, BGN, MACF1, SCARB1, TGOLN2, CRELD1, PPP1R14C, CNTNAP2, GALNT17, PIGS, HSD17B4, BDNF, IFI35, SEC23B, NKAIN1, PHF11, MCM2, PARP9, ADAM15, TPRA1, PEX2, ACVR2B, GPR180, EMX2, KIF13B, SNTB1, TUBB3, FBLN7, USP46, CCDC50, CDKN2B, RIMBP2, ANO10, PLBD2, ARF6, SEMA3C, TGM2, INHBA, SLC39A14, PTPRG, TGFBR2, RCAN1, SPARCL1, LIPG, SDK2, ADAM9, AAK1, RIN2, TMOD2, RAC2, EPAS1, ERRFI1, ADARB1, PLAT, PTN, TNNI1, SAMD9L, KRT8, PCDH17, RAB11FIP1, PNMA3, IL17RA, MSN, LRRTM4, MED8, TTC13, LAMP1, FUCA1, SPRED3, BHLHE40, PNP, GSDME, NLGN4X, CRYBG3, DUSP4, NPAS2, KIAA1549L, PVR, RBM20, AMPH, RAD54L, SLC4A4, DSTN, PCOLCE, CDO1, MT1E, KIFC3, BLZF1, PAK3, THBS2, DDX60L, DPYD, ZNF805, FBXL18, EXT1, RBP1, HOXA3, TDRD7, MRPS10, ARHGAP28, ERBB4, P4HTM, EZR, ISG15, PCSK5, DYNC1I1, GRM7, HTR2B, LIMK2, GLRX, TMEM63A, SETBP1, PDE4DIP, MEIS1, RUBCN, PCYT1A, AMPD3, RABEPK, CD109, ITGB5, ARHGEF40, ZDHHC14, PLA2G15, RTN4, STK17B, BACE1, FSTL3, RUNX1, RHOF, EPHB3, JUN, GREB1L, MN1, SH3GLB1, PPP1R7, BCL2L11, NKD1, RCAN2, NF2, BMAL1, RIGI, ID1, ITIH5, LGI1, SEMA4F, ITGA3, LMO2, PIEZO2, SULT1C2, MOSPD1, MSI1, NAP1L2, TUBB2A, RSU1, TTC7A, OLFM3, OSGIN2, NGFR, SYT11, GCLM, ABCC9, IGFBP5, CRLF1, ST8SIA1, ZNF578, PRICKLE2, GPRC5C, ARHGAP29, TAGLN, TANGO6, RCAN3, HOMER2, MDC1, SCUBE3, USP51, REEP3, MVB12B, LAMA2, KIAA1671, B4GALT4, PCDH20, SCRN1, ZC3HAV1, RNPEPL1, RSPH3, LCP1, PCYT2, ATL1, KCNA6, DNAJC25, CLPTM1L, TRDN, HHEX, BCL2, LIN28A, CARMIL1, HSPB6, MAN1B1, LHX2, ITFG1, ARHGEF25, MMP1, BFSP1, BET1L, ADRA2A, VCF1, RABGAP1L, AP1B1, CTTNBP2, SYNPO, PLGRKT, SKAP2, TSPAN17, KRT10, LGR5, POP1, NFIC, FBXL13, TGFB2, EPB41L4B, PIK3R1, CACHD1, SIL1, CTNNA2, SP110, GSS, DAB2IP, GNB5, DMC1, FAH, PALD1, NKX3-1, SDF2L1, LRRC17, MME, PYCARD, TRMT2B, FBXO22, SFT2D2, PDE12, TAF12, SNCA, TVP23B, SYNC, TRPM4, CACNG8, FOXP1, KLHL13, PPFIBP2, PXN, HLA-C, CSNK1G1, NEDD4, EEA1, ERMAP, CACNA1I, COA6, CAV2, OGFOD1, ALPK2, TEAD1, ANO1, ABI3BP, REXO2, MX1, ZNF331, KRT19, STC2, THBS1, SLC22A23, SSPN, ACOX1, NUAK1, TACC1, ZSCAN20, FKBP14, CCDC88A, NPR1, CEMIP2, ATP8B2, ESPL1, IAH1, MMGT1, MARVELD1, TMEM100, SCUBE1, MALL, EVA1A, NSG1, TONSL, GLIPR2, PTPN13, MCAM, PLXNA4, SYAP1, DPP6, REEP5, MYO1C, TMEM192, ROR2, SPOCK3, IRF1, HBEGF, ORC6, GATA3, ATL3, OSTC, MRPL54, CBR3, MMP24, EHD2, LAMB2, SEPTIN3, NIBAN1, HDX, COL26A1, SMIM10, ANXA2, LDB2, COL8A1, BBS10, DNASE1L1, SLC16A9, GREB1, HAND1, VRTN, CARS2, SLC35E1, COL2A1, TUBA1A, JADE2, RFPL2, SH2D4A, LRRC20, OLFM2, METTL15, PPM1H, TMED3, IFIT5, ZNF75A, GRK3, TES, PLA2R1, GLTP, DPH3, CINP, ACO1, TMSB10, SUMF1, KCNQ2, ADAMTS12, PLP2, PLAUR, TRAPPC5, WEE1, LPAR2, MYL12A, RUNX2, SLC39A11, NIT2, MTRF1L, PGAM1, ALAS1, EPHB2, SAMD9, FMN2, CNTNAP4, SOX8, RTCA, MSMO1, SRGN, FABP7, ARPC1B, PLOD3, SLC16A4, CALR, MAP2, RFLNA, CAVIN4, PLEC, FGF7, APOL2, WSCD1, SKIDA1, SLC4A3, COL12A1, KIT, CREB3L1, SEC22A, DRC11, PIK3IP1, VPS26B, GLCE, KANK1, LRRC59, KLF11, TNFRSF10A, RAD9A, ROBO1, GABARAPL1, CSRP1, CFAP43, CFH, DTX4, RGS5, TSPAN4, DOCK9, RPS6KA2, RBMS2, MICA, ATP8A1, SPRTN, KLHL4, CDH18, SLC41A2, TRIM21, HERC3, DTX3L, ADORA2B, LDLR, TM9SF4, FGD4, NBEAL1, MGST1, CA14, LYRM1, TRIM14, SAR1B, ITPR1, CD93, RYR3, CHST3, ELOVL4, MT2A, CEBPB, CPEB4, MYRF, KLF15, IL20RB, PLCL2, RCBTB2, GMPS, TXNL4A, ROBO2, TCEAL3, PSME1, PLD5, HRC, ADM, HOXC8, PIK3CD, MYCN, FAM167A, ZBTB38, ITPR2, ATP2B4, ADCY7, EIF2AK4, IL7R, TAF13, SQOR, TRIM32, MORC4, MYO9B, ABCA1, FAM234A, CRIPTO, MAPK10, FGF10, KEL, DHFR2, LRPAP1, APOL1, TGFB3, MYH9, BTN3A2, SPATS2L, SNAPC1, CDH3, LEF1, IER5, ARPP21, SPEG, WWC2, MSRB3, TSPAN13, SHE, BCAT1, FBN3, TRIM5, ODAD2, SLC25A43, SLC52A2, CNN3, NFE2L1, KIF5C, ACSF3, TRIM25, SLITRK3, CETN2, PRNP, C1RL, EPG5, EDIL3, PIEZO1, P4HB, TTC9, NASP, CD44, HEBP1, VPS37A, TLCD2, PPP3CC, TCF7L1, TMEM242, VWA5A, RGS10, PPM1L, CAT, L3HYPDH, PDLIM1, SLC67A1, FDXR, TAP1, NDRG4, PML, STARD4, CEP55, GBP2, SHOC2, LMO7, COL4A1, ZBTB41, MFSD12, RGS4, CEMIP, GPRC5A, MFN1, PTH1R, UBTD1, PDE1C, SSH3, TFAP2A, SCFD2, PTRH2, AJUBA, ACSL4, ADGRB2, TSLIG3A, USP53, SIAE, SLC2A1, CTSB, EPRS1, CLEC1B, LOXL4, TAOK3, FHL2, VOPP1, TSPAN7, RRAGD, FZD3, SH3RF3, NCR3LG1, ITGA2, PCGF5, TMEM62, ITGA11, NABP1, TM2D2, GTF2E2, ADCYAP1R1, MYLK, EXD2, FAT3, CCDC150, CAVIN1, TCF7, SYT6, CD63, IKZF2, BECN1, ITGA6, BCL9, HMSD, DTL, SLC38A10, DYNLT3, GSR, LPCAT2, TMEM9B, DDAH1, MXRA7, TBC1D23, ZNF551, TOR4A, CLEC2B, KCNQ3, FAM43A, ST3GAL5, RP2, MEOX2, SPIRE1, TCEAL5, PLPPR5, GOLGA3, SAMHD1, TMX3, ADAMTSL4, CLU, ACOT7, PLVAP, METTL2B, SEC13, ARSD, ARL4C, MMP14, CBX6, BNIP3, RER1, PHLPP2, JCAD, DLX5, SLC12A4, P3H3, UGGT1, SMOC1, RNF213, EGFLAM, PCDHB12, CGN, TM6SF1, SPTAN1, P4HA1, ADGRL1, SEMA3F, SMPD4, GPX1, GNAS, PDIK1L, CLEC1A, MB21D2, TNFRSF11B, EXOC6, COL5A1, APRT, TRPA1, ARK2C, EYA1, SLC66A3, PLEKHA3, KIRREL1, AMER1, ZDHHC12, PPP1R9A, ARPC1A, FAM177A1, TXNDC11, AGPAT3, FKBP1A, CEBPA, PDZD11, TRIM8, CAVIN3, CRYZ, NTM, SEC22C, HLA-E, TBC1D25, TAGLN2, MAN2B2, POLD4, NCK1, SHISA6, TRH, FBXL2, MYO5A, RAB3IL1, RNASEL, TM9SF1, USP18, PISD, YIF1A, MYO10, LCA5, DDX60, FAM110B, CDCP1, TUBG2, PRRG1, BLOC1S2, CPAMD8, PPP2R5B, GPC4, BMPR1B, PTPRT, NPAS3, NDFIP2, RAB34, TTC39C, HDLBP, PNPLA6, SCN2A, SEC31A, ADIPOR1, NEK6, CARD11, BCKDK, TNFRSF10C, PIP4K2A, PEA15, LRRC8C, ARPC5, SORCS2, ADCY9, SNAI1, ME1, FANCA, P3H1, PSMB9, B4GALT1, SLIT2, PNPO, CDH20, DCX, N4BP2L1, ARHGAP40, PDCD1LG2, SPON1, SERPINE1, MGAT3, MTFR1, IQSEC2, TRAPPC1, CTTNBP2NL, RCN1, MAPK4, NTRK2, SP6, ZBTB21, TWF2, SEC31B, CANX, FOXF2, NFS1, ZNF469, RWDD2B, OAZ1, NDUFC2-KCTD14, PROCR, LGALS3, ULBP3, CCDC112, CREB3, CORO2A, THSD4, COL1A1, ARID3B, SORBS1, TMEM184B, PREP, NEK7, LRRC8D, ARHGAP33, GCC1, TRNP1, MAP4, BAALC, NR6A1, CASP4, STAT3, PRKAR2A, AMIGO2, PDLIM3, TMED5, TM4SF1, ZNF681, RINT1, MDFIC, SYNJ2, ACTN1, SOX6, FAM114A1, RGS1, PCDHA10, GAL3ST4, SLC25A51, FAM174A, RASSF7, BAX, KIF13A, ERAP2, FILIP1L, SRGAP1, CPPED1, MCTP2, SERPINB1, TXNDC5, CACNA1C, ACOT9, SEL1L3, CTNND2, KLF9, KDELR2, ZEB1, KBTBD11, COCH, GRAMD1C, LATS2, DAPK3, HPCAL1, NIPAL3, HLA-B, MFSD6, MYBL1, IQGAP1, TNFSF4, CYB5R2, DSE, EMC7, PRKCA, CD9, ATG7, CHN2, BTN3A3, ANKRD1, ZDHHC15, OAT, LDHA, OTUD1, COL24A1, RAI14, AHR, STMN2, THTPA, GRIA3, MANF, RNF157, KLHL2, RAPGEF3, RBM47, CACNB4, TIMP2, EIF2D, PXDC1, YIPF2, PPP1R21, NCOA3, NCAM2, TFAP2B, IQGAP2, NUDT10, EFHD2, PARP4, TOR1B, HTR1E, LPAR6, MERTK, NRIP3, FDPS, MPPED2, NPC1, COASY, C3AR1, HOXA11, ARPC2, ADAMTS18, GALNT2, CAPG, MSANTD3, DPP10, SH3KBP1, CHST15, POLH, BMP7, PTX3, PRKAG1, CDC42BPA, LGALS1, JOSD2, SSR3, KIF3B, PHLDA1, SLC7A11, PDLIM2, AFF2, MMP19, H6PD, HTATIP2, CNIH3, HERC6, PITRM1, PLAU, CARD16, OBSCN, SFRP1, SRPRB, RGS3, PDE3A, COLEC11, EPSTI1, KDM4C, LRATD2, PRRT3, TSPAN12, PALS1, NRXN2, SLFN12, HYOU1, CES1, SRXN1, PTPRJ, TAPBP, GNPNAT1, DCC, OXCT1, NADSYN1, RAB11FIP5, SHF, IFNAR2, FIBIN, STXBP6, KIAA0930, GPD1L, KCTD21, LPIN1, FADD, HSD3B7, CPVL, CLN8, PMEL, TNFSF11, KIAA2013, GNG2, SCML2, SLC35C1, AHNAK, LSR, NAV3, GRIP1, SRFBP1, MID1IP1, BTBD10, FST, SPSB4, CD69, APOBEC3C, PTPRU, SELENOW, ITPRIP, UNC13C, TMCO4, TMEFF1, EDEM2, ZBTB18, PDE7B, MAFB, RARRES2, NT5DC1, PHKA1, BACH2, IL10RB, EDARADD, EOMES, ANXA3, SCN8A, ELFN1, TUSC2, SH2D3C, ABCA8
